Source: Rummagene, which extracts columns of genes from supplementary tables. Genes are given as human symbols even where the study used another organism, and not in the table's order.

Genes (10): PRF1, FGFBP2, GZMB, PTPRC, LILRB2, LILRB1, GZMK, CD19, CST7, GNLY
Column: jir-18-7287.nxml-Table_2-MCC; jir-18-7287.nxml-Table_2-EPC

Genes (9): CTSC, FGFBP2, CD19, GZMK, CS, UNC13D, GNLY, PTPRC, CST7
Column: jir-18-7287.nxml-Table_2-DNMC

Genes (10): PTPRC, LILRB2, GNLY, LILRB1, FGR, PRF1, CD19, CST7, GZMB, GZMK
Column: jir-18-7287.nxml-Table_2-MNC

Genes (10): GZMK, LILRB2, CST7, GNLY, GZMB, PRF1, CAPZB, CD19, LILRB1, PTPRC
Column: jir-18-7287.nxml-Table_2-Degree

Paper: PMC12153951
